Gene lists read by software from the paper's tables and supplementary files (Rummagene). Names were converted to human gene symbols, whatever the organism studied; row order is not kept.

Genes (15): CD38, CD3E, CTLA4, CD8A, CD14, ICOS, IL7R, GZMB, CD68, CD4, CD19, FOXP3, CD27, CD44, CCR7
Column: fimmu-16-1672312.nxml-Table_2-Marker

Paper: PMC12535963
